Paper: PMC8907307
Gene lists read by software from the paper's tables and supplementary files (Rummagene). Names were converted to human gene symbols, whatever the organism studied; row order is not kept.

Column: 41598_2022_7697_MOESM3_ESM.xlsx-643genes-Supplementary_Table_1_Differential_expression_of_immune_cell-related_genes_in_MTAP-low_versus_MTAP-high_GBMs; 41598_2022_7697_MOESM3_ESM.xlsx-643genes-Unnamed_386
Caption: this list of genes in the TCGA GBM dataset and found that among the 64**1**  Supplementary Information 3
Genes (638): TNFAIP2, FUCA1, SIRPG, CAMTA1, CMA1, LMNB1, FGF7, B3GALNT1, IKZF1, TNFRSF10C, CD27, GPRC5C, SOX5, CD48, CTSD, CD84, TMED2, CEACAM3, CLEC1A, IFI16, PLA2G4A, GATA2, ATP6V1B2, HLA-DMB, SIRPA, CSF1, ITGA4, ALDH9A1, MICB, ALCAM, HEY1, CSTA, B3GAT1, FASLG, CD14, CLIC2, KIR2DS4, KLHL7, P2RY14, IL12A, HIVEP2, SCG2, CEACAM8, PORCN, F11R, LAMC1, NOTCH3, CTPS1, PQBP1, RNF128, RGS1, TAL1, GM2A, BST2, TCL1A, GZMH, SYNM, CCL20, DYNLL1, KRT23, HSPB6, ARHGAP15, HSD11B1, STAP1, CLEC7A, ATP5F1A, EXOSC9, PDCD1LG2, IGFBP5, CYRIA, RNASE3, VCAM1, CD33, SPIB, NR4A3, CD151, ITGAM, GZMA, ENTPD5, PNOC, FCGR3B, IL17RC, SPP1, CLTB, TLR8, ALOX15, IDH3A, EIF4A1, MARCO, CCT6B, FSTL1, CD3E, TNFRSF1A, DDX17, LONRF3, IL10RB, CD52, DHFR, STAC, RRP12, CD200, ADGRE3, ASGR1, FPR1, CD40, CYP27B1, RPS7, LGMN, CFL1, CD72, F12, CA2, EXO1, PELO, COL4A1, MMP15, CDC5L, CLEC4A, DARS1, GNG7, DEPDC5, TYRO3, EVI5, CXCL1, MAPK7, FCGR2C, ACP5, UBA52, HLA-DQA1, RPS9, RAB27B, CD53, CDC25C, SLC7A7, HLA-DPB1, CCL1, LIPA, MNDA, CSF1R, SELE, DOCK9, PDE4B, GZMK, CTBS, RETREG1, CYBB, CD207, ACADM, MDH1, CSF2, PRC1, PLAU, IL26, SLC18A2, EIF1, CSE1L, MMD, CCL5, NTRK1, CD55, CD3G, TIMM13, FCGR2A, CREB1, IL23A, TMPRSS3, FFAR2, CD180, CMKLR1, ABCB1, LST1, ATP6V1A, ADCY9, GPR137B, RNASE2, EGR3, SIGLEC5, VNN2, HSPA6, SIGLEC9, IGSF6, GNAI1, CD209, STAT5B, SAV1, NCAM1, PKM, CAPG, HSPA4, DAB2, ELMO2, RAB38, CD1D, DAZAP2, GATA3, PLEK, CD96, SEC14L1, AICDA, TFEC, TRAF3IP2, CXCR4, FCGR2B, LCK, IGF2, LAMP3, ABCA1, SLA, RNF141, TACSTD2, FZD2, CHST12, CCDC88A, CTSZ, DACH1, ADAMTS12, ITK, WIPF1, CRYBB1, TREM2, LRRC42, FCAR, ALDH3A2, MICAL3, CSRP2, BMI1, UBASH3A, GLUD1, NRP1, ST3GAL6, FRAT2, UBD, CD83, ITGA9, CETN3, HDC, BLK, EMP3, FADD, CSTB, CAPZA1, MINPP1, ANXA5, EMP1, RUNX2, PTGES2, KNTC1, PDIA4, HS3ST1, CLEC5A, KIR3DL2, CD302, CDK5R1, SDCBP, STX4, UPP1, ASGR2, DPP4, SIGLEC6, ENC1, DNAJC12, THBD, FURIN, CRTAM, RNF125, UQCRB, MPZL1, C1orf54, MSRB1, BIRC3, TIPIN, CD37, HOXA1, TOX4, DAPK2, RUBCN, GRIN1, CCL21, CTSS, CD22, CDA, FCGR1A, ADAM12, ULBP1, LTK, XPO6, CCR9, KLF5, ERBB3, CDK5, CCR7, GLIPR1, GPSM3, GPR18, ITGA2B, CASQ1, IL1RN, TNIP2, VIM, LTC4S, PILRA, CEBPA, ALDH1A2, ADAMTS3, GNLY, ATP10D, GZMM, ZCCHC2, NFKBIA, PTGS2, EZH2, FTL, IVNS1ABP, KIF11, FST, ICAM2, S100A9, TRIB2, PHLDA1, LILRB5, CLIC3, AIF1, LRRC32, BTN3A2, OSBPL1A, CLCN5, ITIH2, SERTAD2, HUNK, TBX21, GSS, GPX1, PSMC4, P2RX5, DYRK2, ITGB1, PNPLA6, RARA, CCNA2, LAIR2, CD160, ENG, ACTG1, C1QB, CCL23, TPK1, LAMP2, S100A8, SIGLEC8, CD70, CCL13, SLC15A3, CAVIN2, YBX2, AHSA1, CCR5, TREM1, KIR3DL1, ATIC, FGF2, OFD1, GSTA4, NCF1, AHCYL1, ADA2, DLC1, STAT5A, CR2, FYN, SFXN3, SAMSN1, SKAP1, ARHGAP25, RAE1, BASP1, GABARAP, ZAP70, IL5RA, MAK, PDCD1, CRTC3, STAB1, PDE6C, BZW2, FOSL1, NOL11, SLC6A4, COL4A4, BACH2, FUT4, CD63, MS4A6A, MGAM, ARHGAP10, TNFRSF11A, PTRH2, FOSB, CPM, RPS24, TEX264, NCR2, AMPD2, GATM, TRADD, GPR25, TNFRSF17, PTGDR2, AMT, CLEC10A, CD69, B3GALT2, NCR1, CCL4, CNR1, FUT5, RRAGD, ATP5MG, CXCR6, RHOA, PRDX1, UPK3A, CNR2, FZR1, CFLAR, WNT5B, AIM2, F13A1, BST1, GMPR, CBX6, ICAM3, FES, ABCD1, CCNB1, PRSS23, DPYD, ABHD3, AKR7A3, ITGB4, PDPN, ATP5F1B, CALD1, CARD8, ADAM8, DUSP14, MOCOS, MARCKSL1, HLA-E, SPCS3, FOXP3, HAVCR1, FABP1, CYP27A1, VNN1, RALB, THUMPD2, PTGS1, MTAP, TNFSF14, MS4A2, ITGAL, CD3D, IL32, MAGED1, CCL18, SMAD4, HDAC9, DUSP2, NME8, IL4R, ABAT, NCOA4, PDGFRL, BRIP1, KLRF1, PSAT1, CCNA1, LRP1, HNMT, INKA2, CD47, CASP5, CD36, NEFL, GLS2, IL17A, ACTR3, S100A12, MFAP3L, NPL, HAL, HS2ST1, MAN1B1, BCL11B, CDH2, RBMS3, CD79B, NRP2, IARS1, EIF3M, RAB1A, FABP5, INPP5F, FCN1, FRMD4A, DAB1, PIK3IP1, ARL1, FCER1A, PTGIR, STEAP4, L1CAM, RYR1, CFP, MBP, PDCD6, ADGRE1, CD6, ITGB2, CDC7, GUSB, LIME1, CENPF, SELP, BTNL8, HRH1, IRF1, ANK1, BIRC5, CSNK2A2, TXNIP, CSF3R, BCL2L1, MMP12, C5AR2, USP9Y, TRAF1, HIGD1A, FN1, RDX, ENPP1, P2RY10, HLA-DOB, SELL, NFATC2IP, CYLD, IL17RA, MS4A1, ST8SIA4, IL2RB, AXL, MYL6B, LSP1, GIPR, ETS1, COX7A2L, DAXX, AQP9, BCL6, IGF1, LDB3, SIGLEC1, CDKN3, C5orf15, SMCO4, CCR2, ADRM1, CD38, MC5R, ACTN4, CPA3, CREB5, CDH3, NKG7, MYC, FGF18, APOBEC3A, ADAM28, BCL2, SORL1, RPL37A, SLC25A37, GFPT2, MMP25, GRB2, SIT1, FLT3LG, MPL, ATM, ZEB2, GREM2, HLA-DPA1, CD86, AHNAK, APOL3, CTSG, KLHL21, TRAT1, HTR2B, GPR27, GEMIN6, GPR65, FKBP4, IFITM2, C1GALT1C1, CD19, PGGHG, LILRA5, OGT, LGALS1, CASP3, CD59, FCER1G, IRAG2, HK3, S100A4, KRT86, XRCC6, AQP3, CD7, IL21R, DUSP6, C3AR1, KLRG1, CD4, DAPK1, SIGLEC7, PTGER2, SP100, NUCB2, DAPP1, RGS16, AKT3, FCRL2, CD2, COL5A3, PSAP, BTN2A2

Column: 41598_2022_7697_MOESM3_ESM.xlsx-240BHSiggenes-Unnamed_0; 41598_2022_7697_MOESM3_ESM.xlsx-240BHSiggenes-Unnamed_386
Caption: this list of genes in the TCGA GBM dataset and found that among the 64**1**  Supplementary Information 3
Genes (236): CCR2, GPR18, OSBPL1A, CMKLR1, FCAR, DDX17, CD200, CD38, IL5RA, EIF1, DYNLL1, STEAP4, TNFRSF1A, MMP12, CASP3, NCR1, CD52, GATM, FGF2, TEX264, TMPRSS3, FLT3LG, ARHGAP25, BCL2L1, CSRP2, CD209, ATP5F1A, CCDC88A, BST1, NKG7, DAZAP2, ETS1, B3GAT1, CD72, SMCO4, RUNX2, COL5A3, UBASH3A, CCL23, ITGA4, ZAP70, CPA3, CCL18, KRT23, HS2ST1, CLEC5A, PTGS1, COL4A4, CEACAM3, VIM, GATA3, KIR3DL2, P2RY10, CBX6, NCR2, PSMC4, CD55, LONRF3, TNFRSF11A, KLRF1, DUSP6, FASLG, HRH1, CCL13, GZMK, GMPR, S100A4, ADAMTS12, AHCYL1, MYC, CLIC3, CD59, ACP5, FCRL2, ITGA2B, SEC14L1, DLC1, P2RX5, ELMO2, BCL6, LCK, FGF18, CYP27B1, PNPLA6, CA2, LRP1, CCL4, GABARAP, SPP1, CDC7, MS4A2, HDC, LIME1, LGALS1, GPR27, CD27, CLCN5, CD63, MICB, GPR25, CDH3, CCL21, GLUD1, GATA2, DAPP1, C5orf15, CD79B, TACSTD2, THUMPD2, PDE4B, TRIB2, CRTC3, AIM2, GPR137B, CLEC10A, ABAT, AQP3, ATP6V1B2, NTRK1, BRIP1, ENC1, CDH2, FOXP3, ATP5F1B, RETREG1, FCN1, IL2RB, SIT1, TBX21, TOX4, SCG2, CNR1, TYRO3, COL4A1, PDCD1, CCR9, CD160, KLF5, RAB38, EMP3, HS3ST1, CD48, GZMM, RNF141, TRAF1, ARHGAP10, CSF1R, PHLDA1, CREB5, IL23A, CDK5, TIMM13, ACTG1, CDK5R1, ABCB1, MYL6B, MS4A1, TRAT1, ACTN4, TCL1A, RDX, CD3E, DAPK2, SIRPG, TRAF3IP2, FZR1, IGFBP5, CEACAM8, SKAP1, IARS1, CFL1, CMA1, GNG7, NME8, CCNA2, UPK3A, ABCA1, TNFRSF17, HEY1, HDAC9, B3GALNT1, CLTB, CD6, CCR7, MTAP, CNR2, ZEB2, DUSP2, CTSG, SLC18A2, KNTC1, SDCBP, SYNM, HLA-DOB, RBMS3, RRP12, GZMH, NCAM1, DNAJC12, CD3G, SPIB, GZMA, FYN, CR2, CD96, PDPN, CDC25C, CD151, EXO1, TLR8, SIGLEC6, CAMTA1, DACH1, CD302, HIGD1A, NOTCH3, CHST12, CFP, LAMP3, APOBEC3A, STAP1, CD40, LILRA5, YBX2, MAGED1, CYRIA, CD19, CXCR6, EMP1, F11R, HTR2B, ANXA5, MARCKSL1, RUBCN, CD3D, SIRPA

Column: 41598_2022_7697_MOESM3_ESM.xlsx-104_Upregulated-UniqueID
Caption: this list of genes in the TCGA GBM dataset and found that among the 64**1**  Supplementary Information 3
Genes (103): SEC14L1, PTGS1, CNR1, ABCB1, CLEC5A, CD302, CDK5R1, GPR137B, CFL1, MYL6B, ELMO2, TRAF3IP2, PNPLA6, ATP5F1B, CCDC88A, OSBPL1A, VIM, ABAT, HDAC9, RUBCN, DUSP6, DLC1, CDK5, SYNM, SDCBP, AHCYL1, DYNLL1, RNF141, MARCKSL1, RETREG1, HS3ST1, ACTG1, B3GAT1, CREB5, HIGD1A, FYN, GABARAP, DNAJC12, ZEB2, CA2, TEX264, TYRO3, CD200, CDH2, CASP3, FLT3LG, IGFBP5, SIRPA, ENC1, TOX4, NOTCH3, DDX17, CD151, ATP5F1A, B3GALNT1, PDPN, ATP6V1B2, RDX, GATM, EIF1, CRTC3, PHLDA1, PDE4B, SCG2, CHST12, GLUD1, C5orf15, ABCA1, LRP1, CSF1R, CSRP2, HEY1, CD59, TIMM13, LGALS1, EMP1, COL5A3, ARHGAP25, TRIB2, CD63, COL4A1, SPP1, PSMC4, FGF2, GMPR, NCAM1, FZR1, CLTB, CAMTA1, HRH1, HS2ST1, MAGED1, ACTN4, CBX6, EMP3, BCL6, BCL2L1, CYRIA, DAZAP2, NTRK1, GNG7, ANXA5, TNFRSF1A

Column: 41598_2022_7697_MOESM3_ESM.xlsx-135_Downregulated-Unnamed_0
Caption: this list of genes in the TCGA GBM dataset and found that among the 64**1**  Supplementary Information 3
Genes (132): FGF18, KRT23, AIM2, RBMS3, GATA3, CD6, GZMA, GPR27, CD19, BST1, MMP12, SIRPG, CCNA2, NCR1, CD38, CPA3, CD96, CD55, CMKLR1, SLC18A2, F11R, CCL21, MYC, CDC25C, CEACAM3, MS4A2, P2RX5, IL23A, BRIP1, P2RY10, TNFRSF17, GZMK, COL4A4, CLCN5, ITGA2B, CD48, RAB38, SPIB, ITGA4, FCN1, CD3D, DUSP2, CLIC3, CXCR6, LIME1, NME8, CD3G, CEACAM8, CYP27B1, TCL1A, SKAP1, STAP1, IL2RB, FCRL2, UPK3A, CD72, NKG7, CDC7, FOXP3, TNFRSF11A, ADAMTS12, CD52, GATA2, HTR2B, CDH3, CD3E, ARHGAP10, TRAT1, CCL18, CD40, FCAR, CCR9, LCK, LILRA5, SIT1, CCL13, DAPP1, KLRF1, S100A4, ETS1, KLF5, CMA1, GZMH, IL5RA, AQP3, YBX2, CCR2, HLA-DOB, CD79B, IARS1, NCR2, MS4A1, CTSG, EXO1, ACP5, CCL4, MICB, RUNX2, CCR7, KIR3DL2, RRP12, TBX21, THUMPD2, LONRF3, DACH1, PDCD1, CD27, SIGLEC6, SMCO4, CNR2, GPR25, KNTC1, UBASH3A, CLEC10A, GZMM, CCL23, TACSTD2, LAMP3, HDC, CD209, STEAP4, GPR18, APOBEC3A, CD160, TMPRSS3, TLR8, CFP, CR2, FASLG, ZAP70, TRAF1, DAPK2
